Paper: PMC8233332
Gene lists read by software from the paper's tables and supplementary files (Rummagene). Names were converted to human gene symbols, whatever the organism studied; row order is not kept.

Column: 41467_2021_24137_MOESM5_ESM.xlsx-Figure_1-Unnamed_2
Genes (163): IGFBP2 OPRD1 AR SPP1 WNT10B BDNF AHCTF1 IL1A NCAM1 SCNN1A BLNK IRF7 SP7 THBS1 IL15 CXCL10 FSTL3 MDK NR3C1 IL32 PRDM1 IL13 BMI1 CXCL1 PIGF TNFAIP3 CCL22 ABCB1 LEF1 FN1 AGER VCAM1 CCL20 IL2 NFKB1 CSF2 YY1 CCL23 ADORA1 CD209 IRF2 CCL5 NLRP2 ICOS OLR1 IL1RN TP53 CXCL3 IER2 TNFSF15 INHBA SPI1 CCL4 IL27 PDGFB IL1B CCL17 PGR CREB3 CALCB IFNG CSF1 NFKBIZ SELP TFF3 CCL1 MYC STAT5A TACR1 MADCAM1 CEBPD CSF3 TNC HGF CDX1 KDM6B NR4A2 NPY1R KITLG KISS1 BCL3 ICAM1 CCL28 SNAI1 TWIST1 EPO ZNF366 NGF CXCL9 CD44 OPRM1 IL12B BDKRB1 RELB HIF1A IL10 SELE IFNB1 CALCA IL11 CXCL8 IRF4 ENG ANGPT1 TNF OXTR DMP1 NRG1 IL6 NFKBIA PENK NFKB2 PRL IL23A TNIP3 ADRA2B FGF8 EGFR GRM2 FCER2 FOS TNFSF13B IL17A SOX9 HOXA9 GATA3 ADAM19 VEGFC CXCL11 IRF1 BMP4 E2F3 WT1 CCL19 ERBB2 IGFBP1 BMP2 CCL3 EBI3 CXCL6 CCL15 PTAFR MYB CXCL5 LTA ABCB4 ABCA1 LTB CCL2 TNFSF10 ABCC6 GRIN1 GRIN2A TFEC THBS2 IL12A ADORA2A NFKBIE RPF2 IL9 JUNB REL ELF3

Column: 41467_2021_24137_MOESM5_ESM.xlsx-Figure_1-Unnamed_5
Genes (330): PPP4C LYPLA1 TP53 GNA14 PDCD2 GJA1 WDR77 JPT1 BCAT1 PSMD14 EIF6 DNMT1 SMC2 BIRC5 RPL10A MRPS17 CRABP2 POLD1 KIF11 TGIF2 MCM2 TP63 TRIP6 ATP5PO BLM SRSF10 CHEK1 RAB34 POLR2F MYBL2 PHC1 RPL13 CDC7 BAX BANF1 RCC1 FGFR1 NCAPD2 HADH GTSE1 WDHD1 EMC8 BTF3 EIF4EBP1 NDUFS2 ECHS1 U2AF1 SNRPA1 PRMT1 DHX9 ANP32E DLGAP5 FBL EIF3K UTP18 HNRNPAB YY1 RPL22 PSMB5 FARSA CDCA8 VBP1 NCAPH CTNNA1 TCF7L1 NME4 LMNB1 DTYMK EIF3A PA2G4 NDUFB10 EIF4A1 ABCB7 CISD1 MRPS2 CDC34 MID1IP1 AURKA PABPC1 CCND2 TIMM8B ZNF22 BUB1 G3BP1 HMGN5 PROM1 CKS2 CD44 MCM3 CHAF1A NASP SNX5 CCNB2 PDIA4 PRIM2 ALDOC TMEFF1 PSMB6 SQLE CLPP RAD18 ALDH7A1 EIF4B PIPOX KPNA6 KIF23 RPS27 MRTO4 DDX18 MRPS30 KPNA2 BRIX1 SDHD KIF4A LSM5 RPS12 GLDC NONO COQ3 COX5B TTK CDKN3 RPS8 PUS1 RPL27A ZIC3 NLN EBNA1BP2 SLC16A1 EEF2 RPS5 CCNA2 KRAS DARS2 RAD23B NDUFA11 NUCLEOLIN HNRNPK CDC6 TIMM8A NDUFB8 TCOF1 SOX2 EIF2S2 RPS3 HSPA9 TEAD2 BUB1B ENO1 SPAG5 XPO1 DLAT THOC3 HMGB2 OTX2 PRMT3 NIPSNAP1 RUVBL2 KIF22 RPS23 TIMM44 ATP5PF RPSA NDUFA9 SMC4 NEK2 PDHA1 NOP10 SLC2A1 NUSAP1 KGD4 NHP2 HNRNPA1 RNPS1 RRM2 EEF1E1 TGIF1 GEMIN6 NIP7 POP7 STIP1 CCNF TCF19 SEPHS2 PRDX1 POLE2 GSPT2 RACGAP1 NDC80 RPS16 PSME3 DBF4 RCN2 CDCA3 PSMA5 POLR3K DPP3 PRIM1 HELLS IPO9 MAPK13 ACAD8 DEK NCBP2 MSH2 MCM4 TIMM13 UGDH TERF1 ADH5 SET CTSC NDUFAB1 FH RRM1 SDHC MRPL13 BUB3 RCC2 SUMO1 MTF2 ADSL CDC20 FOSL1 CCNC SS18 EIF3L NME2 CDCA7 MCM5 MRPL16 HDAC1 ORC1 GART CYCS RPA2 ELOVL6 PLK1 UBE2V2 GLO1 SNRPD1 MCM7 CCT5 EXO1 FDPS EIF2S3 CHEK2 MRPL12 LSM2 MRPL4 CSE1L LSM10 CBX3 CDK4 CDCA5 SNRPA WEE1 HNRNPL MAD2L1 NTHL1 MRPL15 SERPINH1 SSB ERCC6L YAP1 CKAP2 UQCR11 RPS19 DTL CCND1 MRPL11 LSM4 ETFA SNRNP40 NAP1L1 MRPS18B E2F3 NUDCD2 PSMA7 SLC25A5 TOP2A ERP29 KIF20A AMOTL2 RFC3 CDKN1C TIMCC PARP1 IARS1 MRPL37 PDPN GNL3 GNPDA1 STOML2 EXOSC7 MTHFD2 NDUFB7 HAUS1 TRIP13 XRCC5 DAP3 CSRP2 PHB1 HAT1 HSPA14 RUVBL1 HSPE1 EIF3I VRK1 PCNA PLK4 MRPL39 AURKB MYC NT5DC2 PPM1G UQCRH NIFK WBP11 PHF5A PRPS1 RPP40 NUP107 SINHCAF CKS1B MRPS28 RPA3 APEX1 GMNN UBE2G1

Column: 41467_2021_24137_MOESM5_ESM.xlsx-Figure_1-Unnamed_11
Genes (10): TNFAIP3 IL1B BIRC3 CXCL8 BCL2 IL6 MMP3 CXCL1 IL1A BCL3

Column: 41467_2021_24137_MOESM5_ESM.xlsx-Figure_1-Unnamed_24
Genes (15): AURKB CKS1B NCAPD2 CHAF1A MET CCND2 BANF1 TP63 BUB1B MCM5 CDC20 CD44 KIF22 YAP1 FOSL1

Column: 41467_2021_24137_MOESM5_ESM.xlsx-Figure_1-Unnamed_37; 41467_2021_24137_MOESM5_ESM.xlsx-Supplementary_Figure_4-Unnamed_2
Genes (7): TP63 IL6 CXCL8 BMI1 FOSL1 CD44 MET

Column: 41467_2021_24137_MOESM5_ESM.xlsx-Supplementary_Figure_1-Unnamed_2
Genes (18): NFKBIA RELB CXCL8 RELA TNFAIP3 BCL2 MET FOSL1 TP63 CD44 BIRC3 BMI1 IL1A MMP3 IL1B IL6 BCL3 CXCL1
